Paper: PMC9043360
Source: Rummagene, which extracts columns of genes from supplementary tables. Genes are given as human symbols even where the study used another organism, and not in the table's order.

Column: fgene-13-782691.nxml--Nearby_Gene
Caption: 3 SNPs significantly associated with IS of all causes, LVS, and CES remained, respectively (**Table 2**)  MR results of the effect of IS and its subtypes on selenium levelsSEPMF1-BGLAPANK2RP11-119H12.3FGGRP11-157J24.2HDAC9WTAPP1SH2B3LRCH1SIAH2LINC01492MMP3RGS7ZFHX3
Genes (10): MMP3 RGS7 FGG PMF1-BGLAP HDAC9 SIAH2 ZFHX3 ANK2 LRCH1 SH2B3
